Paper: PMC5676990 (part 2 of 2)
Source: Rummagene, which extracts columns of genes from supplementary tables. Genes are given as human symbols even where the study used another organism, and not in the table's order.

Column: 41598_2017_15145_MOESM3_ESM.xlsx-Supp_Tbl_2-Unnamed_1
Caption: commonly used as filovirus animal models – cynomolgus and rhesus macaques (Supplemental Data Table **S2**)  Supplemental Data Table 2
Genes (641): CFD TYK2 LTF PSMB9 C3AR1 PPIB IFIH1 GFI1 KLRF2 PLK3 IL7R RELB C8B CCR4 IL12A TNFRSF14 IL5RA STAT6 RPS6KA5 TNFSF11 HMGB1 CEBPB FOXJ1 PRDM1 CCL11 KNG1 MBL2 IFI27 SAMD4A NR4A2 TRAF3 TLR2 CCL17 NFKB2 TNFAIP6 IRF7 EOMES TYMP KIR3DL3 DYSF BATF LILRB5 NR3C1 FLT1 IL21R TAP2 MX1 NCF4 IL1R1 ICAM4 CD79A DECR1 CD1B C4BPA BORCS8 GAPDH PECAM1 RAG1 CCR8 ILF3 IL1B VTN IRGM IL17A CRP TNFSF13B TLR4 CD96 DUSP4 IGF2R PLA2G2A GZMK IDO1 TLR3 SH2D1A CCL20 CD14 CXCR6 IL12B MAP3K9 IL1RAP IL13 CX3CL1 LCP2 CENPF C8A GZMA CSF1R IKZF2 SIT1 CCR2 LTB4R CD160 PYCARD LCN2 CD81 CCL26 KLRD1 SYK TGFBR1 IL13RA1 CCR7 KLRC1 NFATC4 KLRK1 IL2RG IKBKB MAF CHUK LILRA5 LILRA2 IL17B GZMB IFIT3 CEACAM1 STAT3 NFIL3 CXCL5 IL1R2 CXCL11 IL17F CD247 TRAF1 CCL4 LY96 C7 CISH TNFRSF4 KLRG1 MMP3 HAMP OXER1 MAPK11 ICOS PLAUR TRAF4 IL4R MAFK KCNE1 TWIST2 ELP1 CHIT1 EGR1 MARCO C5 ATG16L1 SLAMF1 TBK1 ITGB1 IL9 PLAAT4 ZAP70 PLCB1 LAIR2 CASP3 BAX ICAM5 IL2RB LCK ITGAL ROCK2 CD53 TNFRSF1B CCDC117 HMGN1 CAMP TNF CCL23 ABCB1 TBX21 KCNJ2 PTGFR LGALS3 LILRA3 CD1D PDGFB CD7 TCF4 CCL19 CD82 LTA GRB2 KLRC2 CXCL1 CD3D CR1 SLAMF7 IL5 PSMB8 CD79B AKT3 MKNK1 JUN TREM2 RIGI CTLA4 DOCK9 GNAS FPR2 PDCD2 TSLP IL1RN CTSS KLRG2 NT5E LILRB2 CD27 BCL2L1 TGFBR2 ITLN1 MSR1 MYL2 CSF2RB IL22 CFH ITGA5 IL21 MAPKAPK5 CEACAM8 ICAM1 PTPN6 NFE2L2 LILRA4 S100A9 ACSL1 TNFSF12 PML LILRB3 BTLA JAK1 MAFG ACKR4 LAIR1 SLC2A1 MIF BIRC3 TRAF5 S100A8 FCAR CCL1 CTSG TLR9 ALOX15 NLRP3 LAG3 CXCL8 IL33R C6 OAS3 NFATC2 PTAFR IKBKG PPP1R12B TYROBP IRF4 CMKLR1 MEF2C MAP3K7 TGFBI SYT17 AIRE B2M PRG2 LTBR FYN CCL2 SEPTIN4 AHR TLR5 TIGIT CD6 MAP4K4 RTP4 IFIT5 SIGLEC1 DDIT3 NCAM1 PRKCA SLC39A8 FLT3LG IL20 TOLLIP NOD2 GATA3 CFL1 TRADD CD19 MAFF MEF2A IL26 SERPING1 ANP32B PRF1 SRC ICAM3 MAPKAPK2 TNFRSF17 FASLG LTK PTGIR CR2 TLR1 IFI44L C4B CSF3 PSMD7 CD80 ATM IRF8 CD55 LTB MMP8 CD1E IFIT1B DPP4 TAGAP PIGR CCR5 CD3E MX2 SOCS3 HSH2D FCGR2A POLR1G CXCR1 CD68 LAMP3 GPR183 VCAM1 NFATC3 CSF3R ARHGDIB PTGER3 ITGA4 CCR1 CCL7 SELL KEAP1 PTPN22 FXYD2 CD276 FCGR2B CCL16 BLNK TAPBP ISG15 PLA2G2E HP C8G ITGA2B OASL IFNL2 JAK3 IL23A TICAM1 C9 XAF1 TNFRSF13C HSPA1L SHC1 CREB1 BCL6 CD58 GZMH CLEC4E IL3 DEFA1B IKBKE GNB1 TNFSF8 POU2F2 IL10RB RSAD2 TFRC HSPB2 PTGS1 BST2 IFNAR2 IFI44 MASP2 NOD1 BTK CYSLTR1 LTB4R2 SELE CLEC5A MALT1 PMCH CD74 TGFB3 TNFAIP3 NOX1 TRAF6 PTGDR2 TLR8 CCL3 RAG2 IFNB1 TAP1 TP53 CCR10 IL12RB2 PPBP TNK2 MAPK3 PRKCB IL10RA GP1BB CD22 CCR6 TGFB1 C1QB CD40LG SOCS1 PSMB10 RAF1 BIRC2 PTGER2 ICOSLG CUL9 ALOX12 BATF3 SMAD3 IL6 C1QBP CD3G APOE FUT5 TNFSF4 IL18RAP FAS GNAQ CLEC7A SELPLG ACTB THBD ITGAE CCL13 IL6R MEF2D ENPP4 S1PR1 STAT5A NCR1 CXCR2 IFIT2 MAP4K2 IL2 MAPK1 FOS STAT2 CASP10 CD8A TCF7 CD164 CCL15 FOXP3 ADA CASP1 CSF2 TBXA2R CD163 CLU TPSAB1 CLEC6A TLR6 RRAD IL15 CIITA CD70 RORC PTGER1 TNFRSF11A ARFGAP2 PDCD1LG2 MS4A2 CXCL10 MUC1 CD244 NFATC1 MAP2K4 XCR1 RAPGEF2 IFI35 CCL18 C2 CD1A TLR7 GTF3C1 FOSB HDAC4 MAP4K1 CD5 CCL21 TIRAP CASP2 MAP2K1 CXCL6 CXCL9 GBP1 IRAK4 PTGS2 IRF5 MAPK8 REPS1 IRAK1 ICAM2 CD38 BCAP31 RIPK2 KIT CEACAM6 JCHAIN CXCL3 SPATS2L CMA1 CDH5 CD83 C3 ACKR2 ATG5 STAT5B BID SKI TNFRSF9 IFNA1 FCER1G MS4A1 LIMK1 MYC IFI16 GNGT1 LITAF BCL2 XCL1 CXCL13 BCL10 DEFB1 FCGR1A CCL24 TNFRSF13B AGER SMAD5 GNLY CTSC CCL22 ITGAX NFKB1 THBS1 CD59 KLRF1 CYSLTR2 FCER1A EBI3 ELK1 CD48 CCL8 IL18R1 FCGRT PDCD1 IFNL1 IL23R CFB SPP1 CRADD CD8B CD28 IL12RB1 IRAK3 ALOX5 IL19 IRF3 OAS1 TAL1 FKBP5 IL2RA CD2 NOS2 ARL1 AICDA IL16 MAP3K1 B3GAT1 CTNNB1 JAK2 PLAU IL36R C4A PLA2G4A IFNG CEBPE TNFRSF8 IL22RA2 SMAD7 CXCL12 CCR3 CFP IL10 PPARG CD86 F13A1 NFKBIZ THY1 IFNA2 ZBTB16 FN1 PDGFA IKZF3 PIK3C2G IRAK2 PTX3 CD274 SLAMF6 C1S OAS2 CSF1 CXCR3 CARD9 CXCR4 BLK FPGS CCRL2 IL7 CD46 SMPD3 IL18 BCL3 CD40 DHX58 IL27 ATF3 CLEC4A CC2D2B IKZF1 TNFSF14 ITLN2 EWSR1 IL11RA PAX5 STING1 TNFSF15

Column: 41598_2017_15145_MOESM3_ESM.xlsx-Supp_Tbl_2-Unnamed_4
Caption: commonly used as filovirus animal models – cynomolgus and rhesus macaques (Supplemental Data Table **S2**)  Supplemental Data Table 2
Genes (629): SERPING1 TAPBP CSF1R PLA2G2A CCL24 IFIH1 MAPK8 MYL2 TAP1 ALOX15 DUSP4 IL21 OASL RRAD SEPTIN4 CXCR4 CD1A BCL10 CD6 TNFSF13B C9 BCL2L1 KIR3DL2 CD36 TRAF5 CXCR6 IL6ST OAS2 NOTCH2 IFNL3 CLEC6A CCL8 GNAS ROCK2 PIK3C2G MAP4K4 PDGFB CD244 CXCR1 C8A CTNNB1 CD27 TGFBI DOCK9 PPBP TNFSF14 IL20 CX3CR1 SELE HSD11B1 KLRC1 CSF2 CD81 CD44 SHC1 CD9 RSAD2 CIITA STAT1 TNFSF8 MX1 SMAD7 PDCD1LG2 IL26 LY96 MAP2K1 ATG7 HIF1A C6 IL1RAP CSF1 PECAM1 CENPF TNFSF11 CCL21 NOX1 CCL19 KIR2DL4 NLRP3 DDX3X PDCD1 TNFRSF4 ZBTB16 IRF1 IL5 CSF2RB TNK2 IL10 LILRB1 LILRB4 TLR9 IL33R SKI IL10RA GZMA MAPK1 ICOS ICAM3 C5 PTGER3 DAXX RIPK2 TCF7L2 PTPN2 ENTPD1 CD40LG STAT3 CASP10 LEF1 IFI16 PTPN6 CFL1 CCR10 MME CFB ENPP4 POLR1G CXCL5 LCK LTB4R2 MALT1 LTBR NFIL3 LILRA6 NUP107 KIT MAP2K4 HERC5 CDC42 LTK ELK1 IL12RB2 ARHGDIB MAX MAFF REPS1 LAG3 TNFAIP6 CXCL12 CCL2 NCR1 CD160 IFIT3 MMP8 CD28 CYBB ITGAM MIF STAT5B SYT17 PTGER4 IL2RG RAG1 CHIT1 IL1RN LILRA1 ATG16L1 CD46 CRP CDH5 BTK ITGA6 CASP8 CD5 OAS3 ICAM2 MEF2C HSH2D PDGFA CMA1 CCL23 IFIT1 LITAF ISG15 DPP4 CD19 GATA3 FCAR NOD1 C4BPA S100A8 IRAK1 EGR1 IL12B TNFSF15 AGER CR1 PTGER1 KLRC3 IFIT5 ILF3 MAPK11 ADA CD40 NOS2 CSF3R MAP3K9 IL18RAP B2M CXCL8 IL16 NFKBIZ PSMB9 IL18 PPP1R12B MARCO IFNAR1 CD82 FLT1 MRFAP1 SIT1 FPGS TRAF6 TOLLIP TSLP IFITM1 IL21R PTGS1 RTP4 PYCARD IRF7 CD3E IL1R1 KLRD1 PLA2G4A BST2 TBXA2R IL1B PRF1 JUN CCL3 MS4A2 IKBKG TYROBP PDGFRB STAT4 CCL5 TRAF2 CLU FKBP5 CXCR2 CCR3 CASP3 IL1R2 CTSG AIRE IKZF1 LAIR1 PLCB1 SH2D1A BIRC3 PTGS2 CD164 KLRC2 CHUK SELL C1S BAX PSMB10 CYSLTR2 IFNG NFATC1 TNF F13A1 RAG2 HSPB2 IFNGR1 CD86 AKT3 GAPDH OAS1 ARL1 CCR8 EEF1A1 PRDM1 SIGLEC1 CCL20 TLR8 VNN2 KIR3DL1 MASP2 C4B LTA CD48 CD1B IFNA2 LCN2 PTGFR S1PR1 CCR7 CCR5 IFNAR2 TLR7 TREM2 ARFGAP2 ALOX5 LILRA2 CD1E IL7 IL36R AHR ITGA2B PPARG FOXP3 CCL11 PTEN TBX21 TNFRSF14 SOCS1 CYSLTR1 FASLG TAGAP ITGA5 PPIB TNFRSF17 PIGR CXCL13 CASP2 UBE2L3 LTB4R IFI35 PTPN22 TLR3 LTB IL7R ATG5 CXCL3 IRAK2 IFI44L TRAF1 RIGI CARD9 CCR4 TRAP1 FOSB CREB1 CD79B CD96 IFIT2 CD22 PRKCA PTAFR TRAF3 IL15 CXCL10 FUT5 CCL18 ALOX12 LCP2 NR3C1 CSF3 HSPB1 IL23A MAPKAPK2 IL10RB BCL6 MAPK3 KNG1 FOS BTLA GBP1 B3GAT1 FAS BLNK CD247 BCL2L11 IL6 ANP32B PTGER2 NT5E IRF5 TLR4 HSPA1B XCL1 CCR6 CTLA4 MMP3 CCL17 DDIT3 SPATS2L MSR1 NFATC3 KCNE1 MCL1 TNFRSF13B CD70 CXCL9 TARP TICAM1 IFNA13 XAF1 MAP2K6 CEBPE RELB IFI6 TNFRSF8 IL2 SLAMF6 STAT2 PLA2G6 IL5RA DECR1 FEZ1 TGFBR1 TLR6 IDO1 NFATC2 TLR1 STAT5A FN1 IKBKB VTN CTSC XCR1 TLR2 LILRB5 CCR2 IRF8 IL17RA GZMK CAMP CXCR3 ZAP70 GTF3C1 HP MKNK1 CCR1 CCL1 PTK2 CLEC5A FCER1G IRAK3 FCGR1A IL17B USP9Y ITGA4 IRAK4 IL11RA PTGDR2 FYN RORC ATM CD274 VCAM1 ABCB1 MYC IL6R ICAM1 FCGRT TYMP MAPKAPK5 APOE CLEC4A TP53 CD4 C8B SMPD3 IL4R MYD88 NCAM1 RAPGEF2 CASP1 C7 DNAJA1 MBL2 RAF1 PML HAMP CD14 GZMB THY1 SYK MAP4K1 RPS6KA5 THBD LAMP3 MAP3K1 CXCL11 LGALS3 PTX3 SAMD4A TAP2 CD58 IFI27 TNFRSF1B TYK2 MAP3K5 LILRA4 KLRF1 CD74 JAK1 IL12A FCER1A PDCD2 CD1D RELA ITGB1 TGFB2 GNAQ DEFB1 DEFB103A PLAU EOMES FCGR2A STING1 C1QA MX2 TLR5 IL3 JCHAIN CD59 TGFBR2 CD83 IL17F CD3G BCL3 FCGR2B CXCL6 NEFL PRKCB TPT1 TNFSF4 PTGIR TNFAIP3 PAX5 NFKB2 IRF4 LRIF1 ATF3 NOD2 CRADD CD3D CD276 AREG TWIST2 TGFB1 ACTB PSMB5 CLEC7A ACSL1 IL12RB1 NFKBIA C3 TGFB3 DHX58 CD38 TNFRSF9 IRF3 IGF2R IL2RA MAFG GFI1 IL23R XBP1 MS4A1 MAP3K7 BCAP31 CX3CL1 IFNB1 LIMK1 TFRC IL18R1 SOCS3 PLK3 CLEC4E GNGT1 FXYD2 EDNRB TIRAP TRAF4 ITGB2 CCL13 IL22 IKZF2 CD8B ITGAL NR4A2 CXCL1 VCAN IL2RB IL1A SMAD5 S100A9 HMGN1 C4A SMAD3 SMAD2 MEF2D IL13 TBK1 IL17A MEF2A CISH IL4 THBS1 RIPK1 SLC2A1 PLA2G2E STAT6 LILRA3 SPP1 JAK2 CD80 BIRC2 CD209 NFKB1 DYSF IKBKE SRC MRC1 KCNJ2 HMGB1 NFE2L2 FOXJ1 PSMD7 CD53 LY6E IKZF3 TNFSF12 C1R KLRK1 EWSR1 TNFSF10 C3AR1 GPR183 GNB1 PSMB7 BATF CD2

Column: 41598_2017_15145_MOESM4_ESM.xlsx-Supp_Tbl_3-Unnamed_1
Caption: (Fig. 4B). Our inability to detect some genes in the codeset (Supplemental Data Table **S3**)  Supplemental Data Table 3
Genes (194): CCL17 FOXJ1 CCL8 IL1A TNF KIR3DL1 POU2F2 KLRC1 IL11 TNFSF11 IL17F ICAM4 DEFA1 CXCR1 ICAM3 ICAM5 PLA2G2A MASP2 TBXA2R CXCL5 CEACAM8 CXCL1 KCNE1 HAMP MAP3K9 TNFSF8 CCL7 CLEC4E IFNL1 IL19 PIK3C2G IFNL2 CARD9 CD244 IFNG NCR1 PTGDR2 IL22RA2 TLR9 IL12A IL17A LILRA6 LTK TLR7 HSPB1 CFB HLA-C IL10 CXCL12 TNFRSF8 CLEC6A PLAUR PMCH IL20 TSLP IL2 BTLA C8G MSR1 SLAMF6 GFI1 IL13 PPARG PIGR LAIR2 GNGT1 IL9 CMA1 TNFAIP6 DEFB103A GP1BB CR1 MPPED1 SYT17 IL2RA TNFSF14 MAFK CDH5 TCF7 CCR10 IL5RA LTB ITGA2B IL12B TNFRSF13C FASLG IFNL3 CCR8 MS4A2 SIT1 IL6 FUT5 CLEC5A OXER1 PLA2G2E CD34 IL36R IL4 CCL15 IL27 KIR3DS1 CXCL6 TNFRSF13B LILRB4 CD209 CFH KIR2DL4 SLAMF1 FXYD2 NEFL CD22 CD40LG TGFB2 LILRA5 IL21R NOX1 CD1E ALOX15 BLK IL26 LTB4R XCR1 C9 CXCR6 LILRA3 KIR3DL2 LTB4R2 CCL22 CCR4 CCL24 CCL13 PTGER2 RSAD2 PLK3 PDGFB IL23R KLRF2 IL12RB1 CD1B RAG1 AICDA TNFRSF4 FPR2 CAMP CCL16 AIRE CCL23 CSF3 CX3CL1 CXCL13 TNFRSF11A LILRB2 FCAR NCAM1 CCR5 PAX5 MMP8 CCL26 TNFRSF9 CCL1 IFNB1 CD27 PLA2G6 MMP3 LIMK1 PTGER1 IL23A PTGFR PDCD1 CYSLTR2 PRG2 ITLN2 KLRG2 B3GAT1 TBX21 MASP1 CD19 BATF IL18RAP KIR3DL3 KLRC2 CD70 RAG2 IFNA2 C4BPA KNG1 NLRP3 BORCS8 IL5 IL22 NCOR2 CSF2 IRGM NOD2

Column: 41598_2017_15145_MOESM6_ESM.xlsx-Normalized_NanoString_Counts-row_names
Caption: in Supplemental Table S4. NanoString normalized count data can be found in Supplemental Table **S5**  Supplemental Data Table 5
Genes (761): FKBP5 ICAM1 LTBR CD164 DOCK9 TLR6 PLK3 ALOX15 SLAMF1 SYT17 CXCL5 GNAS ATF3 GZMK SRC USP9Y DUSP4 PPP1R12B CD5 TRAF2 TWIST2 CEBPE IFIH1 S100A9 ILF3 MKNK1 CD83 IL12RB2 VCAM1 CCL2 CCL16 BATF NCOR2 CLEC6A LGALS3 CD19 HP TAP1 CIITA IL33R ATG5 DECR1 IL2RA PTGFR TLR1 IFNGR1 DNAJA1 IL18R1 CCR2 CEACAM6 CD80 TLR7 GBP1 IFNB1 MAP2K6 FCER1A KIR3DL3 KIR3DS1 FCGR3A C8A POU2F2 BCL2L11 CFP HLA-DPA1 CCL7 DEFB4A CD59 BAX TRADD CD9 CD163 B2M NR4A2 PDGFA GZMH CAMP TNFRSF11A CD99 C5 UBE2L3 IL19 SMPD3 IL18 SIT1 MAFK CFD IL20 SIGLEC1 TNFSF11 SOCS1 PML FADD HLA-A BCL2L1 IL1RAP CD44 STAT2 TNFSF8 MCL1 IL4R TGFB3 TLR2 FPGS XAF1 PTPN22 ITGB1 BORCS8 CD160 VTN NFATC1 SERPING1 CEBPB TCF4 CHUK GZMB MAP4K1 PPIB MAPK3 STING1 PSMD7 NFE2L2 TNFAIP6 SOCS3 GPR183 MAPK14 NFKB2 PTPN6 LIMK1 CMA1 IL6R CD274 C4BPA CASP3 CX3CL1 KLRF1 CSF2RB KLRG2 CCDC117 ENTPD1 ATG7 IL17A KLRD1 MASP2 CR1 CTSS FCER1G MALT1 MAP3K7 IL6 NOS2 CD2 TNFRSF13C DPP4 OXER1 TICAM1 PMCH FEZ1 MX2 HIF1A CXCL2 SHC1 PIK3C2G MAPKAPK2 CD38 LTA DDX3X LILRA4 TRAF4 CYBB NOD2 GAPDH LITAF C8B MS4A2 FCAR NOX1 CX3CR1 EBI3 TCF7 PTPN2 CD74 TFRC KLRK1 CCR1 CYSLTR1 PSMB9 FPR2 DHX58 NUP107 IFIT2 CCL20 CCR8 CXCL10 AREG HLA-C ADA LCN2 NFKBIA MAFG RAPGEF2 PLCB1 KEAP1 RIPK2 PAX5 IL1RN ELK1 THBD IKZF3 IL10 IL23R CXCL3 ATM HLA-DMB IL10RB KLRF2 ROCK2 LILRA6 RAF1 C4A CD86 PRG2 FCGR2B CD68 ITGA2B ABCB1 IL17F CD70 IL9 HLA-DQB1 IFITM1 IRAK2 BLNK CCL21 CD1D IL27 PSMB8 NCR1 C1QB AICDA NCF4 FOXJ1 CTNNB1 PLAUR PLA2G2E ICOS LTF CXCL9 RIPK1 KIR3DL1 TNFSF12 PLAAT4 LILRB2 LILRA2 CSF3R HLA-DRA IRGM CD3E RTP4 MS4A1 IFI35 IL5 NFATC2 ITGAX DYSF PTGER3 CD34 IFI44 MPPED1 NR3C1 CXCR6 THBS1 JUN CTSG EWSR1 LTB BIRC3 NT5E BCAP31 FYN TRAF5 IKBKE CXCR3 IRF4 CYSLTR2 CD4 TNFRSF8 PDCD1 CCL19 SKI SLAMF6 SELL TLR5 ACTB CR2 PTGS1 PPBP MEF2A MAPK1 IL3 CLEC4A CDH5 CEACAM1 CENPF TNFSF15 C2 MARCO CD1A NFATC4 CD244 CD40 MIF PDCD1LG2 FUT5 KLRG1 CCL23 TNK2 BCL10 CD24 IL13 CXCL8 TNFRSF13B MMP8 TREM2 HLA-B FOS PTEN HDAC4 TPSAB1 KIR2DL4 KNG1 GP1BB IFNL1 NFKBIZ MAFF KCNJ2 BCL2 HSD11B1 IL22RA2 SELE KLRC3 CSF3 CXCR4 IRF8 KLRB1 CHIT1 IDO1 MUC1 IFNG MASP1 MR1 BST2 CARD9 MBL2 NFATC3 MMP3 HAMP HLA-DPB1 CCL1 FN1 IRF5 TYK2 HSH2D IFNA2 TGFBR1 C7 RELA GATA3 ELP1 CXCL11 IRF7 CFL1 ARFGAP2 PRDM1 IFNL2 TBXA2R ZAP70 CFB IL2RG IL22 XCR1 EEF1A1 GZMM IKZF1 EGR1 CSF1R MAPK8 LCP2 CD14 LILRB1 CD79B IL23A PDGFRB LILRA5 FASLG SMAD2 CLU PYCARD TOLLIP RPS6KA5 MAP2K1 ITGA6 RAC1 GNAQ TSLP PSMC2 ACSL1 TNFRSF14 TBK1 TNFRSF1B TBX21 IL13RA1 TIGIT SMAD7 ALOX5 XCL1 PTAFR EDNRB IFIT1 GFI1 TNFRSF4 CD82 ITLN2 OAS2 PDGFB CD48 BID TNFSF14 GZMA CRP S100A8 CSF2 CEACAM8 CD79A PSMB7 TNFAIP3 TNFRSF9 CD8B BIRC2 CD46 IFNL3 FCGR1A LILRB3 TAL1 IL12B TRAF6 STAT5B ITGA4 IKZF2 LAG3 TARP TYROBP OASL CUL9 CCR3 MYC CD96 IL2RB IL21 OAS3 LY6E ICAM3 PSMB10 DEFB103A PLA2G2A PPARG CSF1 MRFAP1 TAGAP S1PR1 C9 HSPB1 CLEC7A HSPA1L PLA2G4A MAP2K4 IFI44L HERC5 PTGER4 AKT3 IFI16 MAP3K5 LTB4R PRKCA MEF2C NCAM1 MEF2D ICAM2 PTGDR2 CREB1 ANP32B JAK1 TLR8 ATF2 CCL22 CD55 HLA-DRB1 IKBKG FLT1 IRF3 TNFSF4 C1QA CTSC IRAK4 KLRC1 C6 IL1R2 STAT4 ATG12 MME CCL26 F13A1 NEFL ITGAE ICAM4 IL7R CCL5 CRADD FOXP3 SELPLG RRAD PECAM1 CD1B IL1A CCL24 IL11 NOD1 MAPK11 RORC PTGS2 CD7 CASP10 IL11RA ZBTB16 CFI MAF FLT3LG ITGA5 MAP4K4 SLC39A8 IFIT5 ATG16L1 ITLN1 HSPA1B IL17B BATF3 OAS1 NFKB1 IFNAR1 GRB2 CD1E CISH MYL2 MAPKAPK5 HSPB2 LTK CCL8 TRAF3 C8G CCRL2 IGF2R IL2 CASP2 C1QBP HLA-DQA1 TAP2 IFI6 SH2D1A CD3D MYD88 CXCR2 DEFA1 CD276 CCL15 MAP4K2 C3AR1 XBP1 THY1 RAG2 LILRA3 POLR1G IL1R1 GNB1 CCL3 CXCL6 CCR4 LRIF1 PTK2 IL7 TRAP1 CMKLR1 C1R CCL11 EOMES LTB4R2 PRF1 CCL4 FAS LILRB5 TNFRSF17 DEFB1 PRKCB TIRAP TGFBI AGER ATG10 REPS1 STAT6 HMGB2 CD58 TYMP PLA2G6 APP SLC2A1 RHOA LILRA1 BLK STAT1 NFIL3 CCR5 IRAK1 LY96 RAG1 TRAF1 SLAMF7 CLEC5A IL36R IRF1 IL21R BCL6 CTLA4 FXYD2 PSMB5 IFIT3 ISG15 GNLY SYK PTGIR CD8A IRAK3 LILRB4 CXCL12 LAMP3 SIGIRR FCGRT CD209 CDC42 RELB SMAD5 BTLA GNGT1 AHR HLA-DOB CD53 CD81 RIGI CXCL1 IL17RA ARHGDIB TGFB1 TNF CCR6 C3 IL26 TLR9 IL5RA CASP1 IL16 DDIT3 PTX3 ITGAM DAXX HMGN1 LEF1 IKBKB TNFSF10 TLR4 PTGER2 ITGB2 CLEC4E IL15 VCAN CD247 CD3G IFNAR2 CD36 STAT3 NLRP3 ICOSLG CD6 VNN2 TPT1 CCL18 CD27 ARL1 LCK APOE KIR3DL2 IL10RA IFI27 KLRC2 IL12RB1 FOSB CD40LG CD22 CFH ALOX12 KCNE1 HLA-DMA STAT5A LAIR1 C4B TNFSF13B MX1 CASP8 CCL13 ICAM5 IL12A TAPBP IL4 FCGR2A JAK3 SMAD3 BTK CCR10 TGFBR2 CCR7 MRC1 TLR3 MSR1 LAIR2 RSAD2 ITGAL SAMD4A CD28 SPP1 NOTCH2 JAK2 PTGER1 GTF3C1 MAX IL18RAP AIRE MAP3K9 BCL3 KIT HMGB1 TGFB2 PDCD2 IL1B MBP ENPP4 IL6ST B3GAT1 CXCL13 CCL17 CXCR1 PLAU C1S MAP3K1 TP53 PIGR
